Paper: PMC10012699
Gene lists read by software from the paper's tables and supplementary files (Rummagene). Names were converted to human gene symbols, whatever the organism studied; row order is not kept.

Column: 12920_2023_1481_MOESM2_ESM.docx-0-Symbol
Caption: and expression of immune checkpoint genes associated with T cells (Additional file 2: Table **S2**)  Supplementary Material 2
Genes (24): ADORA2A, BTLA, CD160, CD200R1, CD209, CD226, CD244, CD27, CD28, CD40LG, CD96, CEACAM1, CTLA4, HAVCR2, ICOS, MYLK, PDCD1, SIRPA, TIGIT, TMIGD2, TNFRSF18, TNFRSF25, TNFRSF4, TNFRSF9
